Paper: PMC12046011
Source: Rummagene, which extracts columns of genes from supplementary tables. Genes are given as human symbols even where the study used another organism, and not in the table's order.

Column: 41598_2025_Article_98991.nxml-Table_4-Gene
Genes (10): MMP21 KAZALD1 SPATA2 TMEM132C STAC3 SLC2A8 NAT10 ZNF692 AARS2 TNFRSF10C
